Paper: PMC4057390
Gene lists read by software from the paper's tables and supplementary files (Rummagene). Names were converted to human gene symbols, whatever the organism studied; row order is not kept.

Column: pone.0099797.s001.docx-0-Gene
Caption: (**Table S1**)  List of the mutations excluded by Sanger sequencing in ascertained families before whole exome sequencing.(DOCX)  Click here for additional data file
Genes (7): MYO15A, TMPRSS3, TMC1, ESRRB, LRTOMT, GJB6, MYO7A

Column: pone.0099797.s002.docx-1-Gene
Caption: and **Table S2**  List of the mutations retained after the 5 filtering steps.(DOCX)  Click here for additional data file
Genes (12): TSPOAP1, ATG16L1, FAR2, GRIN3B, ANKRD36, LRTOMT, CORO1B, DNAH3, ARHGAP19, SSH3, ROM1, CCDC186

Column: pone.0099797.s002.docx-3-Gene
Caption: and **Table S2**  List of the mutations retained after the 5 filtering steps.(DOCX)  Click here for additional data file
Genes (6): FLG2, FLG, ABCC2, MYO15A, SELENBP1, AP5Z1
